Paper: PMC7217452
Gene lists read by software from the paper's tables and supplementary files (Rummagene). Names were converted to human gene symbols, whatever the organism studied; row order is not kept.

Column: pone.0232886.s003.docx-0-Gene_human
Caption: livers, though expression of apolipoprotein -A1, -C3, and -E (APOA1, APOC3, APOE) was unchanged (**S1 Table**)  Gene expression of DSL and LL groups relative to SL group.Fold change, standard deviation, P values represented for DSL and LL groups relative to SL group for all genes analyzed using RT-PCR. Numbers in red represent significant values (P<0.05).(DOCX)  Click here for additional data file
Genes (62): ABCA1, ABCG1, ACACA, ACLY, ACOX1, ACSL5, ACSM3, ADIPOR1, ADIPOR2, AKT1, APOA1, APOB, APOC3, APOE, ATP5F1C, CASP3, CD36, CEBPB, CNBP, CPT1A, CPT2, CYP2E1, CYP7A1, DGAT2, FABP1, FABP3, FABP5, FASN, FOXA2, G6PC1, G6PD, GCK, GK, GSK3B, HMGCR, HNF4A, IFNG, IGF1, IGFBP1, IL10, IL6, INSR, IRS1, LDLR, LEPR, LPL, MTOR, NDUFB6, PDK4, PIK3CA, PIK3R1, PKLR, PPA1, PTPN1, RBP4, RXRA, SCD, SOCS3, SREBF1, SREBF2, STAT3, XBP1
